Source: Rummagene, which extracts columns of genes from supplementary tables. Genes are given as human symbols even where the study used another organism, and not in the table's order.

Genes (87): ABHD17C, ADGRG1, ADRB2, APOBEC3H, ARK2C, CCL5, CD160, CD247, CHST12, CLDND2, CLIC3, CTSW, CXCR6, DNAJC1, DUSP2, EOMES, EPB41L4A, ERBB2, EVA1C, FASLG, FCRL6, FEZ1, FGFBP2, GFI1, GK5, GNGT2, GNLY, GPR68, GZMB, GZMH, HOPX, IL2RB, JAKMIP2, KIF21A, KIR2DL3, KLRC1, KLRD1, KLRF1, KLRG1, LAG3, LDB2, LGR6, LYAR, MAF, MATK, MCOLN2, MYBL1, NCALD, NCAM1, NCR3, NKG7, NMUR1, PATL2, PDGFD, PDGFRB, PDZD4, PLEKHF1, PPP2R2B, PRF1, PRR5L, PRSS23, PTGDR, PTPN4, PYHIN1, RUNX3, S1PR5, SAMD3, SH2D1B, SH2D2A, SLAMF7, SLC20A1, SOX13, ST6GALNAC6, STAT4, STK39, SYT11, TARP, TGFBR3, TIGIT, TOGARAM2, TPST2, TSEN54, TSPOAP1, TTC38, YME1L1, YPEL1, ZNF683
Column: pcbi.1012301.s010.csv--SigNK_87_genes

Paper: PMC11398681
